Paper: PMC12391897
Source: Rummagene, which extracts columns of genes from supplementary tables. Genes are given as human symbols even where the study used another organism, and not in the table's order.

Column: AMP-59-10-10777.nxml-Table_3-Gene
Genes (20): UBA2 WWP2 PSMC2 UBE2D4 PSMD7 UBE3B ITCH PSMD3 PSMD9 MDM2 PSMD4 UBE2G1 PSMC4 UBE2G2 UCHL5 PSMC5 PSMD11 UBE3C SMURF1 WWP1

Column: AMP-59-10-10777.nxml-Table_S2-Genes_found_in_CNAs_of_both_GL01_and_A549_total_317_genes
Genes (59): GSDMC NF1 MET HOXA11 EML4 PTDSS1 ZNF671 ECT2 NUCB2 MEN1 HKDC1 S100G RBM10 CD274 TP53 VIRMA CDKN2A ALK IGF2BP3 MAP2K4 NKX2-1 MYBL2 MYBPH KRAS BRAF CCND1 PTGDR KIF18B METTL3 SACK1A FANCI FGFR2 GTF2E2 ARAF PAX6 FMO2 CDK16 EGFR RBL2 HMGA2 MYC NTRK1 SIRT3 PTEN ERBB3 P4HA1 TNS4 DOK2 MCM4 AGR2 ELF3 RET ACSL4 KITLG TRIB2 RIT1 AHNAK2 MYCN ERBB2

Column: AMP-59-10-10777.nxml-Table_S2-Unnamed_1
Genes (58): PDK4 DUSP6 SNX20 TGIF2 NR5A2 AMBRA1 FZD3 KIF5B GNG11 GATA3 EMX2 PDCD4 ARHGAP6 DKK1 FBLN5 CDH1 ASPM ADPRH PGM5 ZEB1 MTUS1 NOD2 DLC1 CTSF TET1 MCPH1 MAOA BACH1 FOXP1 AKT1 AXL NLRC3 ENKUR NRG1 TAFAZZIN RASL12 NFKBIA ARRB1 PCNP SPNS2 FABP4 CUEDC2 RRM2 GJB1 DNMT3B PTPRO BTNL9 CPED1 IRAG2 CBLC SFTPC GPC3 JAK2 SMAD3 TIAM1 HOXA4 ATMIN PRKAR1A

Column: AMP-59-10-10777.nxml-Table_S2-Unnamed_2
Genes (58): TMPRSS2 RHOBTB2 BEX4 BTG2 MYEOV UBQLN1 RELB DEPTOR CDK5 CYBB PLK1 DHRS2 STAT3 HSD17B6 TBX4 TAT AVP CTSA PTN PTK2 PAWR NEDD4 PDZD2 SPN NUMBL B4GALT1 BRD7 CEBPA KIF14 P2RY1 USP11 SCAMP3 IRX1 PFKFB3 PLAGL2 SMARCA1 HDAC9 PKP2 SFTPA1 NDRG2 VPS33B CFTR TNFRSF6B SOCS2 ZFP36 MUC1 NEK2 TRIM55 ACVRL1 PI3 BCL2L1 SOX6 SERPINA1 PIR PRC1 MAGI2 IL33 SPINT2

Column: AMP-59-10-10777.nxml-Table_S2-Unnamed_3
Genes (58): HMGN1 EIF3H GINS2 HRAS DCBLD2 CYP24A1 AKT2 MAP2K5 EIF4EBP1 MID1 EEF1A2 ANXA8 FOS LTAP1 FOXA1 ERG HNRNPA1 RER1 CRK AMACR MAP2K1 HSF2BP ALCAM GPRIN1 IQANK1 HOXB3 C1orf74 TARS2 EZH2 MARK2 AKR1B10 E2F7 MDM2 IRF9 RUMY1 C1GALT1 ALOX5 FASN RALGPS2 ITGB1 DDX59 HILPDA HOXC13 GPR37 EPHA3 METTL1 CISD1 UBE2T FAM111B FOXP3 IGF2BP1 KTN1 IFITM3 KRT16 KLF8 GPX2 GPR87 G6PD

Column: AMP-59-10-10777.nxml-Table_S2-Unnamed_4
Genes (58): SMYD2 CCDC6 GOLPH3 CCNB2 PDCD1LG2 EIF4A3 TSG101 MELK CPSF4 PARVA IRX5 TP53I3 ERVW-1 TMED2 ZSWIM1 MYG1 CENPF CLDN3 CAMK2A SPAG5 TTC9 CD8A THBS2 RBMS3 CDCA5 STRIP2 LRRK2 ARHGEF5 NETO2 SLC13A5 TC2N TRIM7 MCTS1 SUV39H2 ZNF143 HAUS3 CYCS CHCHD2 XPO1 CPM S100A14 GREM1 SLC39A5 F11R CDCA4 SYT12 PHF20 ECD CCT3 ACE2 FLVCR2 RAI14 MRPL42 CMTM6 UBE2S CBX4 RDM1 OPN3

Column: AMP-59-10-10777.nxml-Table_S2-Unnamed_5
Genes (57): SOX12 ATAD2 TPD52L2 USP22 SHOX2 RAF1 SFRP4 KMT2D OTUB1 NCAPG2 HNF1A SRSF1 CD44 UPP1 RPS27 SEMA4B FOSL1 DEGS1 BEX1 E2F1 RASGRF1 HSP90AA1 SNAI2 VRK1 EIF6 KAT2B LMTK2 SNAI1 PTPRD DDIT4 SGO1 FGFR1 TSPAN4 PIWIL1 TWIST1 IGF1R TPM2 AATF EFNA3 GGA2 USP51 U2AF1 FOXM1 ROBO1 CEACAM1 SOS1 RUNX1 PRMT5 TNFRSF4 TIMP1 ASPH ATR UBE2V1 GNAS NSD2 EPHB4 SAA1
